Source: Rummagene, which extracts columns of genes from supplementary tables. Genes are given as human symbols even where the study used another organism, and not in the table's order.

Genes (11): ARID5B CBL ERBB4 KDR MAP3K14 MST1R NF1 PTPRT RASA1 SMG1 WWTR1
Column: advancesADV2022006968-suppl2.xlsx-Sheet1-HGNC_symbol
Caption: Click here for additional data file

Genes (8): AGA DOCK11 GCA GCG GGCT GLYAT TGM2 UGT8
Column: advancesADV2022006968-suppl2.xlsx-Sheet1-flanking_bps; advancesADV2022006968-suppl2.xlsx-Sheet1-TriNuc
Caption: Click here for additional data file

Paper: PMC9631557
